Source: Rummagene, which extracts columns of genes from supplementary tables. Genes are given as human symbols even where the study used another organism, and not in the table's order.

Genes (32): ACTB, APLP2, CALR, CTSB, EEF1A1, EIF4A2, FTH1, GAPDH, GNS, HSP90AA1, MT-ATP6, MT-ATP8, MT-CO1, MT-CO2, MT-CO3, MT-CYB, MT-ND1, MT-ND2, MT-ND3, MT-ND4, MT-ND4L, MT-ND5, MT-ND6, PPIB, RPL23, RPL6, RPLP1, RPS10, RPS3A, SPARC, TXN, ZP3
Column: jkad237_supplementary_data.xlsx-Supplementary_Table_3-Unnamed_1
Caption: Q30 (proportion of base calling accuracy > 99.9%) of all samples was approximately 92.45% (**Supplementary Table 1**)  Click here for additional data file

Genes (768): AAAS, AARS2, AATF, ABLIM1, ACTN2, ACTR6, ADPRS, AGFG1, AGPAT5, AGPS, AHSA1, AKAP1, AKAP17A, ALDH5A1, ALDH7A1, ALG8, ANAPC1, ANAPC10, ANAPC15, ANKLE1, ANKRD6, AP1G1, AP1M1, AP5Z1, APH1A, APPBP2, APPL2, APRT, ARHGAP12, ARHGAP24, ARHGAP8, ARHGEF39, ARL10, ARL8B, ARSG, ATAD3A, ATP6AP2, ATP7B, ATPAF2, ATXN10, B4GALT4, B4GALT7, BABAM2, BARD1, BBS5, BCL10, BECN1, BEND4, BEND7, BICD1, BID, BIRC5, BLM, BORA, BRPF3, BRWD3, BUB1, BUB1B, BUB3, BZW1, C10orf88, C12orf43, CA10, CACFD1, CAMK2G, CCDC12, CCDC43, CCDC66, CCNA1, CCNA2, CCNB3, CCNE1, CCNF, CCNJL, CCPG1, CCS, CCSAP, CCT7, CCT8, CD164, CD24, CD47, CD9, CDC20, CDC23, CDC25A, CDC37, CDC45, CDC5L, CDC6, CDC7, CDCA3, CDK1, CDK2, CDR2, CDT1, CENPE, CENPF, CENPH, CENPL, CENPO, CENPQ, CENPT, CEP128, CEP192, CEP55, CEP57, CEP83, CETN3, CHAF1B, CHAT, CHEK1, CHMP7, CHORDC1, CHRNA1, CHST11, CHSY3, CHTF8, CIT, CKAP2L, CKLF, CKS2, CLCN7, CLNS1A, CLUH, CNOT1, CNOT6L, CNTN6, COL9A3, COMMD3, COMMD7, COQ10B, COQ8A, COQ9, COX10, COX18, CPAP, CPLANE2, CPSF4, CRLS1, CSDE1, CSNK1G1, CSNK2A1, CSTPP1, CTBP2, CUEDC2, CUX2, CXXC4, CYB5R4, CYRIB, DBX2, DCAF10, DCAF15, DCAF5, DCLK1, DCTD, DCX, DDX11, DDX47, DDX52, DDX59, DENND5B, DEPDC1, DHTKD1, DHX36, DNAJA4, DNAJB1, DNAJC13, DNAJC5, DNAJC6, DOK6, DOLPP1, DPH2, DPP8, DPY19L4, DSEL, DSN1, DTYMK, E2F1, E2F6, E2F8, EARS2, ECHDC2, ECT2, EDEM2, EFTUD2, EIF2B1, EIF2B5, EIF2S2, EIF4ENIF1, ELAC2, ELAVL2, EMC8, EME1, EMX2, ENO1, ENPP4, ENTPD4, ERAL1, ERGIC1, ERH, ERMP1, ERP29, ESPL1, ESYT3, ETAA1, EXO1, EXOSC2, EXOSC7, EXOSC9, EZH2, FAAP24, FAM162A, FAM163A, FAM163B, FAM174A, FAM234A, FAN1, FANCB, FANCC, FANCF, FANCL, FANCM, FASTKD1, FBN2, FBXO3, FBXO5, FEM1B, FEN1, FGF11, FIRRM, FKBP3, FKBP4, FKBP9, FOCAD, FOLR1, FOXM1, FOXP4, FRA10AC1, FSD1, FZR1, G3BP2, GABPA, GABPB2, GART, GATA4, GCNT2, GDPD5, GIGYF2, GLOD4, GLT1D1, GNB1L, GNB4, GNB5, GNG12, GOLM2, GPAT2, GPD1L, GPN1, GPN2, GPR142, GPSM2, GREM2, GRIP1, GRPR, GRSF1, GSS, GTF2H3, GTF3C3, GTF3C5, GTSE1, H2AZ1, HARS1, HAUS6, HAUS8, HEATR6, HECW1, HEXD, HEY1, HHATL, HIKESHI, HINFP, HMG20A, HMGB2, HMGCL, HMGN1, HSDL2, HYLS1, IBA57, ICMT, IDH2, IFT25, IKBKB, ILKAP, INPP5F, INTS12, INTS15, INTS7, IPO11, ISG20L2, ISOC2, ITGB3BP, JAM2, JMJD6, KANSL3, KATNA1, KCMF1, KCNK17, KCNN1, KCTD3, KDM7A, KHDRBS2, KIF14, KIF18B, KIF20A, KIF23, KIF2A, KIF2C, KLHDC4, KLHL20, KLHL41, KPNA2, KPNA3, KRTCAP3, LAMTOR1, LARP7, LGALS8, LGI1, LIG1, LIN9, LINGO2, LIPG, LMAN1L, LMBRD1, LRRC42, LRRC52, LRRCC1, LSG1, LSM10, LSM14B, LSM6, LZTS1, MACIR, MACROH2A2, MAD1L1, MAD2L1, MAP1B, MAPKAPK3, MAPKAPK5, MAPRE1, MASTL, MBD3, MBLAC2, MCM10, MCM9, MCPH1, MCTS1, MEAF6, MED10, MED12L, MED14, MED16, MED22, MED24, MED28, MED4, METAP1, METTL13, MFSD1, MGME1, MGRN1, MGST3, MIIP, MIMS1, MIPOL1, MIS18A, MKRN2, MLLT3, MOV10, MPHOSPH10, MRM1, MRPL10, MRPL21, MRPL39, MRPL45, MRPL51, MRPL9, MRPS10, MRPS31, MRPS5, MSH2, MSRB1, MTAP, MTHFD1, MTMR4, MTMR9, MYBL1, MYBL2, MYCL, MYOCD, NAA15, NAA40, NADK2, NAP1L1, NASP, NCAPD2, NCAPD3, NCAPG, NCAPH2, NDC1, NDUFAF6, NDUFS2, NDUFS4, NEIL3, NEK1, NEK2, NEMP1, NEMP2, NIPA2, NKAIN2, NKTR, NME3, NOB1, NOC3L, NOL7, NPC1, NR2C1, NSUN5, NT5DC4, NUDT1, NUF2, NUP133, NUP188, NUP35, NUP50, NUP58, NUP85, NUP93, NUSAP1, NWD1, NXT2, ODC1, ODF2, OGDHL, OGG1, ORC5, ORC6, OSBPL1A, OSBPL2, OSTM1, OVOL2, P3H2, P4HA1, PACC1, PACS2, PARP1, PARP12, PARPBP, PARS2, PATJ, PBK, PCGF6, PCNT, PDAP1, PDZD8, PES1, PET117, PGAM5, PGAP3, PHC1, PHETA1, PHLPP2, PI4K2B, PIAS4, PIF1, PIGB, PIGO, PIP4P2, PKD2L2, PLAA, PLAC8L1, PLXNC1, PM20D1, PNKD, POFUT3, POLDIP2, POLQ, POLR1E, POLR2H, POLR2J, POLR3B, POLR3F, POMT1, PPEF1, PPIE, PPIG, PPIH, PPIL3, PPP1R21, PPP2R2D, PPWD1, PRAG1, PRC1, PRDM4, PRPF19, PSMC3IP, PSMD9, PSME3IP1, PSMG4, PTGER3, PTK2, PTTG2, PXMP4, PXYLP1, PYGO1, R3HDM1, RAB14, RAB19, RAB32, RAB35, RAB5C, RABGAP1, RABGGTB, RABL3, RACGAP1, RAD23B, RAD51, RAD54B, RAD54L, RALGPS2, RAP1GDS1, RAP2A, RAVER2, RBM12, RBM24, RBP3, RCC1, RCC1L, REEP4, RELL1, RET, REV1, REXO4, RFX2, RFXANK, RILPL1, RILPL2, RIOK3, RLF, RMND1, RMP64, RNASEH1, RNASEH2A, RNF157, RNF180, RNF19A, RNF38, RNMT, RPA2, RPF1, RPUSD2, RPUSD4, RUFY1, SACM1L, SASS6, SCAMP5, SCARB2, SCCPDH, SCML2, SCN3B, SCYL3, SDE2, SECISBP2, SEH1L, SELENOO, SEMA4D, SEMA6D, SENP5, SEPSECS, SET, SETBP1, SFR1, SGO1, SGPP1, SH3TC1, SHANK2, SHCBP1, SHISA9, SIAH1, SINHCAF, SKA3, SLBP, SLC25A15, SLC30A2, SLC30A5, SLC35G1, SLC36A1, SLC39A13, SLC44A5, SLC47A1, SLF1, SLF2, SLU7, SMNDC1, SNAP23, SNCAIP, SNRPC, SNRPD1, SNRPD3, SNRPE, SNX14, SNX2, SNX24, SPATS2L, SPC25, SPDL1, SPRTN, SRCIN1, SRD5A1, SRP68, SRRD, SSRP1, ST7, ST7L, ST8SIA2, STEEP1, STIL, STIP1, STMN1, STRBP, STRIP2, STT3A, STXBP5L, SULF2, SULT4A1, SURF1, SWI5, TACC3, TADA2A, TAF15, TAF5L, TARBP1, TBC1D2B, TBCC, TBCK, TBXT, TCEANC2, TCF20, TDRD1, TDRKH, TEKT1, TENT4A, TERF1, TEX10, TEX2, TEX30, TFAM, TGS1, THAP5, TICRR, TIMM10, TIMM22, TIMM44, TIMM50, TIMM8A, TIPE1, TLN2, TM2D1, TM7SF3, TMED2, TMED5, TMEM108, TMEM161A, TMEM59, TMEM60, TMEM8B, TMPRSS2, TOP3B, TOR2A, TOR3A, TOX2, TOX3, TP73, TPD52, TRAIP, TRAP1, TRAPPC2, TRAPPC2L, TRAPPC4, TRDMT1, TRIB2, TRIM63, TRIP12, TRIP13, TRIT1, TRMT13, TRPM3, TRPT1, TSLIG1, TSPAN32, TTC27, TTC4, TTK, TUBGCP3, TUBGCP4, TXNDC5, TYSND1, UBE2C, UBE2D2, UBE2G1, UBE2QL1, UBE2T, UBE3B, UBIAD1, UBOX5, UMPS, UPRT, USP10, USP22, USPL1, VAC14, VIPAS39, VPS16, VPS18, VPS26A, VPS33B, VPS35, VPS39, VRK1, VWA2, WBP4, WDFY1, WDR18, WDR3, WDR4, WDR44, WDR59, WDR5B, WDR77, WDR89, WEE1, WFS1, WIPF1, WNK1, WRAP73, WWP2, XKR8, XPO7, XXYLT1, YIPF6, YTHDC2, ZBTB17, ZBTB48, ZBTB5, ZC3H12B, ZC3HAV1, ZDHHC16, ZDHHC18, ZDHHC21, ZFAND4, ZNF276, ZNF277, ZNF410, ZNF512, ZNF518B, ZRANB2, ZRANB3, ZW10
Column: jkad237_supplementary_data.xlsx-Supplementary_Table_6-Supplementary_Table_6_List_of_genes_for_each_cluster
Caption: Q30 (proportion of base calling accuracy > 99.9%) of all samples was approximately 92.45% (**Supplementary Table 1**)  Click here for additional data file

Genes (972): AAMDC, AAMP, ABCB10, ABHD17A, ABHD17B, ABHD8, ABITRAM, ABLIM2, ACAP2, ACBD3, ACBD6, ACTR5, ADAM19, ADAMTS20, ADH4, AFF1, AGPAT4, AGT, AGTPBP1, AGXT, AHI1, AIMP1, AKR1B1, AKTIP, ALDH9A1, ALG11, ALKBH5, AMBRA1, AMH, AMN, AMN1, AMOTL1, ANAPC13, ANAPC4, ANK3, ANKFY1, ANKHD1, ANKRD16, ANKRD22, ANKRD49, ANKZF1, AP1B1, AP1S3, AP2A2, AP2B1, AP3S2, AQP3, ARB2A, AREG, ARFGAP2, ARFGEF1, ARHGAP44, ARID3A, ARID3B, ARL6, ARL6IP5, ARL9, ARMC2, ARMC6, ARPC2, ARPC5L, ARPP21, ARRDC4, ASB1, ASF1A, ASMTL, ATG3, ATG9A, ATOH7, ATP2B4, ATP6V0A1, ATP6V1C1, ATP8A2, ATP9B, ATPAF1, AURKA, B3GNT7, BANK1, BBS4, BCAS2, BCDIN3D, BCKDHB, BCL2L13, BCS1L, BDNF, BLCAP, BLOC1S5, BMP15, BMP2K, BMP6, BORCS7, BORCS8, BPGM, BRAP, BRCC3, BRI3, BSDC1, BSPRY, BSX, BTBD2, BTBD8, BTC, BTG4, C1QBP, C1QTNF4, C1orf35, C21orf58, C2CD2, C3orf70, C7orf57, C8orf88, C9orf78, CA7, CA9, CABIN1, CABLES1, CACUL1, CADPS2, CAPRIN1, CAPRIN2, CARHSP1, CASP9, CBL, CBLN3, CBX4, CBY1, CCDC14, CCDC71, CCDC77, CCM2, CCNB1, CCNDBP1, CCNI2, CCNO, CD164L2, CDC26, CDC34, CDC37L1, CDH1, CDH15, CDK10, CDK5R1, CDK9, CDKAL1, CDKN3, CENPK, CENPM, CENPP, CEP112, CEP41, CEP68, CEP85, CERT1, CETN2, CFAP221, CHGA, CHLSN, CHMP6, CHPT1, CHURC1, CIAO1, CKB, CKS1B, CLDN23, CLN6, CLTB, CLTCL1, CNBP, CNDP2, CNOT10, CNRIP1, COL26A1, COLGALT2, COPS5, COPS7B, COQ3, COQ4, COQ6, CORO2B, CPEB1, CRYM, CRYZL1, CSE1L, CSNK2A2, CTNNA1, CTNNAL1, CTNND2, CUBN, CYB5B, CYP24A1, DAP, DAPL1, DAZL, DBH, DBNDD1, DBT, DCAF17, DCLK2, DCXR, DEAF1, DECR2, DEPDC7, DESI1, DGAT2, DGKQ, DHODH, DHRS11, DLGAP4, DNAAF1, DNAH1, DNAJB2, DNAJC18, DNAJC9, DNAL4, DNER, DNM1, DNPEP, DOK1, DPH5, DPH7, DRG2, DSTYK, DTD1, DTD2, DTNA, DTX2, DTX4, DUSP12, DUSP14, DUSP26, DYM, DYNC1LI1, DYNLT2, DYNLT3, DZANK1, ECHS1, EEFSEC, EFHC2, EI24, EIF4E1B, EIF5B, ELMO2, ELMOD1, ENAH, ENHO, ENKD1, ENSA, ENTREP2, EOMES, EPCAM, ERI1, ERLIN1, ESCO2, ESRP1, ETV4, EXD1, EXOC4, EYA3, EZR, FAHD2A, FAM117A, FAM181A, FAM219B, FAM222B, FAM32A, FAM43A, FAM8A1, FANCD2, FAR1, FBP1, FBXL2, FBXO21, FBXO46, FBXW5, FERRY3, FEV, FGF16, FGF8, FGFR4, FIGNL1, FIS1, FKBP6, FMC1, FNDC4, FOXJ1, FPGT, FRMD5, FUT4, FYB2, GALNT1, GALNT14, GALNT16, GALNT17, GAPDH, GDF9, GDPD2, GET3, GET4, GFI1, GGNBP2, GIT1, GJB6, GLMN, GMEB2, GMNN, GNA12, GNG10, GNG2, GNPDA2, GPD2, GPR12, GPX1, GRAMD1C, GRAMD2A, GRID2, GRIN2B, GRIP2, GRM1, GSDME, GSTA2, GSTCD, GTF2A2, GTF2E1, GTPBP10, GUCA1B, H1-8, H6PD, HAT1, HAUS1, HAUS2, HDAC10, HDAC3, HDDC2, HDGFL2, HEMK2, HES1, HES6, HIF1AN, HMCES, HMG20B, HMOX2, HOMER2, HOXA10, HPCAL4, HPRT1, HPS5, HS6ST1, HSD17B1, HSPA14, HSPA4, HSPB8, HTD2, IFITM10, IFT122, IFT43, IFT52, IFT74, IFT88, IGF2BP3, IGHMBP2, IGSF11, IK, IL1RAPL2, ILDR1, IMP4, IMPACT, ING2, INIP, INPP5E, IPMK, IPO9, IPPK, IRF6, IRX2, ISG20, ITGB6, JADE1, JAKMIP1, JPT1, KAT14, KAT7, KCNH5, KCNIP4, KCNS3, KCNV1, KCTD2, KIAA1143, KIF21B, KIF6, KIFAP3, KIZ, KLF8, KLHDC3, KLHL11, KLHL18, KPNA4, KPNA6, KPNA7, KPTN, KSR2, L3MBTL2, LAMTOR3, LANCL1, LANCL2, LAP3, LARS1, LCMT1, LGI2, LHX8, LIMK1, LIN28B, LITAF, LLGL1, LMO2, LONRF1, LRCH1, LRFN2, LRFN5, LRMDA, LRP2BP, LRRC1, LRRC34, LRRC74B, LRRFIP1, LSM4, LYPLA2, LYRM1, LYRM4, LZIC, M6PR, MAB21L4, MAD2L2, MAEL, MAGI2, MAIP1, MAL2, MALSU1, MAP1LC3C, MAP2K1, MAP2K4, MAP6, MCCC2, MCEE, MCOLN2, MCRIP1, MED19, MED20, MEIOC, METTL22, METTL2B, METTL8, MFN1, MIEF2, MIF4GD, MINDY1, MIPEP, MLST8, MME, MNAT1, MNX1, MOB2, MOB3A, MOCS2, MORF4L2, MORN4, MOS, MPDZ, MPZL2, MPZL3, MRE11, MRGBP, MRPL1, MRPL16, MRPL24, MRPL37, MRPL50, MRPL58, MRPS11, MRPS9, MSANTD3, MTCH1, MTFR1L, MTFR2, MTMR14, MYO1H, MYOM1, NAA50, NAB1, NAE1, NAF1, NANOG, NANOS1, NAP1L4, NBEAL2, NCK1, NCOA4, NDOR1, NDRG1, NDRG3, NDUFA12, NDUFS3, NECAP2, NECTIN3, NEFH, NEFM, NEIL2, NEK3, NEK5, NEMF, NEU2, NEUROD1, NF2, NFU1, NFYC, NGFR, NIPSNAP1, NIT2, NKAIN4, NKX6-2, NME6, NMI, NMNAT3, NOL9, NPEPPS, NPHP1, NPLOC4, NPM2, NPRL2, NPRL3, NPTX2, NR2C2AP, NRTN, NSMCE2, NTHL1, NTMT1, NTMT2, NTPCR, NUB1, NUBP2, NUDT5, NUFIP1, NUP37, NUP42, NUP88, NUP98, OARD1, OCIAD1, OGFR, ORC2, ORMDL2, OSBPL10, OSBPL3, OSBPL9, OXLD1, P2RX5, PABPN1L, PALB2, PAM, PAPOLG, PARVB, PCDH8, PCGF1, PCGF5, PDCD2, PDCD2L, PDCL, PDE6D, PDF, PDRG1, PDZD11, PDZK1IP1, PEX10, PEX11G, PEX26, PEX7, PGAP2, PGBD5, PGM2, PGM2L1, PHC2, PHF10, PHKG1, PHLDA2, PIK3AP1, PKIA, PKLR, PLA2G6, PLEK, PLEKHA2, PLEKHA3, PLEKHA7, PLEKHM3, PLIN4, PLK3, PLPP6, PMS1, PNPLA7, PNPO, POLE3, POLR1F, POLR2C, POLR2I, POLR2L, POLR3E, POLR3H, POMT2, POPDC1, POU4F3, PPM1H, PPOX, PPP1R13B, PPP1R27, PPP1R3B, PPP1R3C, PPP1R7, PPP3R1, PRDX6, PRELID1, PRKAA1, PRKAB1, PRKCI, PRKG2, PRKRIP1, PRPSAP1, PRUNE1, PSMD10, PSMD13, PSMF1, PSTK, PTDSS2, PTN, PTP4A3, PTPA, PTPMT1, PTPN3, PTPN5, PTPRE, PTPRQ, PTPRT, PTTG1IP, PUM3, PWWP2B, PWWP3B, PYCR3, PYGL, QRFPR, QTGAL, RAB11B, RAB1B, RAB21, RAB24, RAB27A, RAB7A, RABEPK, RABL2A, RAC3, RAD18, RAD51B, RAD52, RAD54L2, RALA, RALB, RAMP3, RAP2B, RAPH1, RASSF6, RBM18, RBM38, RBM48, RBM7, RBPMS2, RCAN2, RCHY1, RCL1, RECQL5, REEP1, REN, REPS1, RFC3, RFC4, RFC5, RFLNB, RGS11, RHOBTB2, RILP, RIPPLY2, RNASET2, RND1, RNF122, RNF123, RNF126, RNF14, RNF214, RNF216, RPA3, RPAIN, RPP38, RPP40, RRAD, RRAGB, RRP7A, RSL1D1, RUNDC3B, RUVBL2, SAMM50, SAPCD2, SCD5, SCOC, SCRN1, SCRN2, SEC14L5, SEC31B, SEMA6B, SEPTIN5, SEPTIN8, SERTM1, SF3A2, SFT2D2, SFTPA1, SFXN4, SGF29, SGK2, SGK3, SGMS2, SGPP2, SGSM3, SGTA, SH2D6, SH3GLB2, SH3RF3, SHARPIN, SHISA2, SHISA6, SHLD1, SHTN1, SIDT1, SIKE1, SIM1, SKAP2, SLAIN1, SLC12A7, SLC13A5, SLC15A1, SLC15A5, SLC16A6, SLC18B1, SLC19A2, SLC25A14, SLC25A28, SLC25A42, SLC30A4, SLC38A11, SLC39A12, SLC39A6, SLC41A1, SLC4A1AP, SLC66A1, SLC66A2, SLC6A17, SLC6A5, SLC7A6OS, SLCO1A2, SLIT3, SLN, SLX9, SMAP2, SMARCB1, SMIM12, SMIM3, SMYD5, SNAP47, SNAPIN, SNF8, SNRNP27, SNRNP35, SNRNP48, SNX1, SNX12, SNX22, SNX3, SNX30, SNX4, SNX5, SNX9, SOCS7, SOWAHA, SP9, SPAG9, SPDYA, SPG11, SPNS3, SPO11, SRA1, SRP14, SRSF4, SS18L2, SSTR5, ST6GALNAC2, STARD5, STK10, STK35, STK38, STK39, STN1, STOML2, STXBP3, STYK1, SUMO3, SUPT4H1, SURF2, SVBP, SYCP2L, SYNDIG1, SYNGR2, SYPL1, SYT12, TAAR9, TAC1, TACC1, TADA1, TADA3, TAF11, TAF1B, TAF4B, TAF7, TALDO1, TARS3, TBC1D1, TBC1D12, TBC1D2, TBC1D22B, TBCD, TBPL2, TBR1, TC2N, TCEA2, TCF25, TDP2, TDRD15, TDRD7, TEN1, TENT5C, TERT, TFAP2B, TFAP2C, TFB1M, THAP7, THEMIS, THOC1, THUMPD3, TIAM1, TIPIN, TM2D2, TMBIM1, TMCO6, TMEM106C, TMEM120B, TMEM130, TMEM138, TMEM163, TMEM170B, TMEM184A, TMEM192, TMEM222, TMEM260, TMEM42, TMEM63A, TMEM79, TMLHE, TMSB15B, TMTC1, TNFAIP8, TOGARAM1, TOLLIP, TOM1, TOMM6, TOMM70, TPCN1, TPD52L2, TPRG1L, TRAK1, TRIM37, TRIM41, TRIM71, TRMT61A, TRPA1, TRPC5, TRUB2, TSEN15, TSEN54, TSPAN10, TSR3, TTC39A, TTC7B, TTLL4, TTLL5, TTPA, TTYH2, TUBAL3, TUBB2B, TUBB3, TUBB6, TXNL4A, TXNRD3, TYW3, UBALD1, UBE2G2, UBE2O, UBE2S, UBE4A, UBQLN4, UCK2, UHMK1, UNC119B, URB2, UROS, USH1C, USH2A, USP20, USP3, USP43, UTP23, UTP3, VAMP7, VAT1L, VBP1, VDAC2, VPS26B, VPS36, VPS45, VTA1, VTI1A, WASHC1, WASHC2C, WASHC5, WASL, WBP2NL, WDR43, WDR45B, WDR47, WDR91, WDTC1, WEE2, WIPI1, WNT10A, WNT6, WRN, WSB2, WT1, WWC1, XPNPEP1, XPO4, YBX3, YRDC, ZAR1, ZAR1L, ZBTB45, ZCCHC10, ZCCHC17, ZCCHC7, ZDHHC13, ZFAND1, ZFAND3, ZMAT5, ZMYND19, ZNF622, ZNF628, ZNF831, ZNHIT3, ZP2, ZP4, ZSWIM7
Column: jkad237_supplementary_data.xlsx-Supplementary_Table_6-Unnamed_1
Caption: Q30 (proportion of base calling accuracy > 99.9%) of all samples was approximately 92.45% (**Supplementary Table 1**)  Click here for additional data file

Genes (118): ADGRL3, AKT1, ANO5, ANXA7, ARL11, B3GALNT1, BCL2, BICD2, BNIP3, BRI3BP, CALM1, CAPN11, CBLB, CEBPD, CLCN4, CLIC4, CLIP4, CTTN, CYB5R1, DDIT4, DNAJC1, DNAJC3, DNAL1, EFCAB10, EFNB2, ELMO3, EPAS1, EPHX1, FAM135A, FZD3, GHR, GXYLT2, H2AJ, H4C15, HDAC7, HEXA, HGSNAT, HIPK2, HLA-DMA, HPS1, IFNGR2, JUP, KANK1, KAT2B, KIAA1217, KLF9, LARP1, LARP1B, LIMA1, LIMS2, LPCAT1, MARCKS, MCL1, MINDY4, MYL12A, NDRG4, NEBL, NHERF1, NOD1, NQO2, NT5M, NUBPL, NUDT12, OAZ1, OLFML2A, P2RY4, PAK5, PARD3B, PDLIM5, PFDN1, PHACTR3, PLPP2, POGLUT3, PRKCA, PTEN, PXK, RAB11FIP2, RARA, RBM11, RBPMS, RCAN3, RGS9BP, RHOA, RNASEL, RNF144A, RSAD2, SETD7, SHISA4, SLC35D4, SLC40A1, SLC4A2, SNTB1, SRXN1, ST3GAL4, STAU1, STEAP2, STX7, SYT11, TEAD3, TIMP2, TLCD2, TMEM245, TMEM61, TNFSF15, TNS3, TRIM8, TRIO, TSPAN2, TTC21B, TUB, TUT4, TWF2, VDAC1, WWTR1, ZBTB37, ZCCHC24, ZNG1B, ZSWIM5
Column: jkad237_supplementary_data.xlsx-Supplementary_Table_6-Unnamed_2
Caption: Q30 (proportion of base calling accuracy > 99.9%) of all samples was approximately 92.45% (**Supplementary Table 1**)  Click here for additional data file

Genes (90): ASB9, ATP10A, ATP1B1, ATP1B3, ATP8A1, C1GALT1C1, C4BPA, CERK, CHRNA7, CHST15, CLN5, COLEC12, CPSF2, DCAF12L2, DCUN1D1, DDOST, DOK4, DRC7, E4F1, ELAVL4, ELP6, ESRRB, FGD3, GALC, GALR3, GLIS3, GNS, GPR39, GTPBP2, GUSB, ID2, IGFBP4, INHA, KCNK5, KCNQ1, KMT5B, LMBRD2, LNPEP, LONP1, LRRN4, LYPD1, MAN2B2, MCCC1, MGLL, MPPED2, MYLIP, NCSTN, NELL2, NR5A2, NUCB2, OTUD6A, PCDH18, PCYOX1, PDGFRL, PDIA3, PFKFB2, PLCG1, PLCH2, PLEKHH1, PPT1, RPS6KA6, SARAF, SDF4, SEC61A2, SEL1L, SEMA3A, SEMA3E, SEMA6A, SGTB, SKP2, SLC25A30, SLC26A7, SLC31A2, SLC35D1, SLC35F2, SMAD5, SMOX, SPARC, SUSD1, TMEM165, TNPO1, TPST1, TRPC4AP, TTF1, VWC2L, WFDC1, XPO6, YEATS4, ZEB2, ZFYVE9
Column: jkad237_supplementary_data.xlsx-Supplementary_Table_6-Unnamed_3
Caption: Q30 (proportion of base calling accuracy > 99.9%) of all samples was approximately 92.45% (**Supplementary Table 1**)  Click here for additional data file

Paper: PMC10755205
